Paper: PMC7653818
Source: Rummagene, which extracts columns of genes from supplementary tables. Genes are given as human symbols even where the study used another organism, and not in the table's order.

Column: 13071_2020_4424_MOESM8_ESM.xls-Лист1-Unnamed_3
Caption: OGs were unique for P. simillimum and S. pseudoglobulus, respectively (Fig. 2c, Additional file **8**)  Additional file 8: Table S7. Annotations of proteins included into Psilostomatidae-specific orthogroups
Genes (192): A2ML1 ABCA4 ABCF1 ABCF2 ABT1 ACTB AGAP1 AIFM1 ANKRD17 ATP2B1 ATP5PB BLTP1 BPIFC BZW2 C16orf89 C1QL4 CCT5 CCT6A CD109 CD320 CD63 CDC25A CDC37 CDC5L CDCP2 CHD5 CHD7 CHIT1 CNOT1 COXFA4L3 CRYAB CSMD2 CTNNB1 CTSZ CUBN CUZD1 CYC1 DHX35 DIMT1 DLL3 DNAH10 DNAH9 DNASE1 DNASE1L3 DPP7 DPYS DYNC1H1 EEF1D EEF2 EIF1B EIF3B EIF3E EIF3J EIF3L EIF5 EIF5B ENOPH1 EPB41L3 EPDR1 EXOSC10 FBXW10 FLI1 FLNB FN1 FZD5 GAPDH GCNT4 GIN1 GK GPX3 GRWD1 GSTA2 H1-8 H3-5 HADHA HEBP2 HNRNPA2B1 HNRNPK HSP90B1 HSPA2 HSPA4L HSPA5 HSPB6 HTATSF1 HYDIN IGDCC3 INO80 IP6K1 ITIH5 ITM2B KDM6A KHDRBS1 KIF23 KPNB1 KRR1 LGALS8 LMLN LONP1 LOXL2 LYG2 MADD MAK16 MALRD1 MARK4 MCM2 MCRS1 MED15 MED28 MEP1B MGAT5 MMP19 MMP28 MMP9 MRPL32 MRPL51 MRPS17 MTA1 MTHFD1 MUC17 MUC5B MUS81 MVP NDUFA11 NDUFV1 NOP53 NPC2 NUCLEOLIN PABPC4 PARG PCOLCE2 PDCD6IP PDIA6 PEPD PI15 PIK3C2A PKHD1L1 POLD1 PPFIA1 PPP2R2A PRCP PROX1 PRSS12 PSAP PTPRQ PUF60 RNF20 ROBO1 RPGR RPL18 RPL23A RPLP0 RPN1 RPS25 RPSA SDCBP SDHC SEC23A SEL1L SEPTIN7 SERPINB1 SIX4 SLC26A2 SLC38A12 SLC4A7 SLC5A9 SSB SSC4D ST14 TAGLN3 TPPP TPT1 TSPAN8 TTN TUBA1C TUBA3E TUBB2A TXLNB TXNRD1 U2AF2 UBE2D2 UBQLN1 UNC5C UPF1 USP18 USP7 VRK1 VWDE WDR88 YWHAG ZC3H15 ZNF341 ZYX
